Source: Rummagene, which extracts columns of genes from supplementary tables. Genes are given as human symbols even where the study used another organism, and not in the table's order.

Genes (14): FGFBP2, COL4A1, SERPINA3, TUBA4A, RPL18, AHSG, APOB, F12, SRI, PIP, PECAM1, SERPING1, INPP5D, CROCC2
Column: 41565_2023_Article_1572.nxml-Table_1-Gene_name; 41565_2023_1572_MOESM6_ESM.xlsx-identification-Unnamed_3

Paper: PMC11106005
